Paper: PMC3523985
Source: Rummagene, which extracts columns of genes from supplementary tables. Genes are given as human symbols even where the study used another organism, and not in the table's order.

Column: 1752-153X-6-49.nxml--D
Caption: a good agreement between the fit value and the biological activity (Tables 4 and **5**)  Output for Hypo1 mapping and predictive model of test set compoundsB7B8B10D2D3D4E2F2H8J4J8
Genes (8): C6, C2, C5, C9, C4A, C12orf57, C3, C7

Column: 1752-153X-6-49.nxml--G
Caption: a good agreement between the fit value and the biological activity (Tables 4 and **5**)  Output for Hypo1 mapping and predictive model of test set compoundsB7B8B10D2D3D4E2F2H8J4J8
Genes (9): F5, F7, F8, F10, F11, F3, F9, F2, ATP5PF

Column: 1752-153X-6-49.nxml--H
Caption: a good agreement between the fit value and the biological activity (Tables 4 and **5**)  Output for Hypo1 mapping and predictive model of test set compoundsB7B8B10D2D3D4E2F2H8J4J8
Genes (8): BAG6, PRB3, CLIC1, UQCC2, MSH5, WHR1, GPANK1, C6orf47

Column: 1752-153X-6-49.nxml--Unnamed_12
Caption: a good agreement between the fit value and the biological activity (Tables 4 and **5**)  Output for Hypo1 mapping and predictive model of test set compoundsB7B8B10D2D3D4E2F2H8J4J8
Genes (7): KRT9, KRT3, KRT4, KRT1, KRT5, KRT7, KRT10

Column: 1752-153X-6-49.nxml--Compds
Caption: a good agreement between the fit value and the biological activity (Tables 4 and **5**)  Output for Hypo1 mapping and predictive model of test set compoundsB7B8B10D2D3D4E2F2H8J4J8
Genes (6): DIO2, ENPP3, F2, NDUFA2, DIO3, CD80
